Paper: PMC8981300
Source: Rummagene, which extracts columns of genes from supplementary tables. Genes are given as human symbols even where the study used another organism, and not in the table's order.

Column: supplementary_table_2_bbab292.xlsx-Crossover_genes-ADGRL1
Caption: discarded from the original study resembled the proportion of crossover variants detected by CRUST (**Supplementary Table 2**)  Click here for additional data file
Genes (5): LRP1B, TRPT1, ATP2B3, OTUD6A, PIK3CA

Column: supplementary_table_2_bbab292.xlsx-Crossover_genes-CSMD3
Caption: discarded from the original study resembled the proportion of crossover variants detected by CRUST (**Supplementary Table 2**)  Click here for additional data file
Genes (8): TRAK2, SOX1, ZFP64, COL7A1, RUFY1, SLC6A17, ZNF804A, ADGB

Column: supplementary_table_2_bbab292.xlsx-Crossover_genes-ABCB4
Caption: discarded from the original study resembled the proportion of crossover variants detected by CRUST (**Supplementary Table 2**)  Click here for additional data file
Genes (5): ADGRG4, CSNK1D, PTPRC, SYNM, PML

Column: supplementary_table_2_bbab292.xlsx-Crossover_genes-SORBS3
Caption: discarded from the original study resembled the proportion of crossover variants detected by CRUST (**Supplementary Table 2**)  Click here for additional data file
Genes (5): ARID2, ABCA9, AHNAK2, ODAD2, DHX38

Column: supplementary_table_2_bbab292.xlsx-Crossover_genes-TJP1
Caption: discarded from the original study resembled the proportion of crossover variants detected by CRUST (**Supplementary Table 2**)  Click here for additional data file
Genes (58): SEC24B, NPSR1, USP12, PRELP, RINT1, C1QTNF5, DMP1, MGA, TRPM2, FHOD3, PKP1, ZKSCAN2, SACK1B, PLCB2, HSD3B1, MRPS15, PIEZO2, TNC, LAMA2, ITGAM, DNAH9, DUS3L, PHF21B, ZFYVE9, LEF1, CFH, ARFGEF3, TH, MACF1, SLC9B2, CR1, HMHB1, OR5M11, ADAM33, FSIP2, SLC9A3, CACNA1S, LAMB4, PAX1, PEG3, AQP1, CIB2, CMTR2, ZNF212, CLCA4, ADGRL4, LRGUK, STOX1, OXR1, RAPGEF5, OTOGL, GSDME, LRRC53, SMAP2, SIM1, HAS2, PGAP1, MCOLN2

Column: supplementary_table_2_bbab292.xlsx-Crossover_genes-ABCB9
Caption: discarded from the original study resembled the proportion of crossover variants detected by CRUST (**Supplementary Table 2**)  Click here for additional data file
Genes (28): PCDHGB2, ZNF850, SARDH, ATP7B, HERPUD2, PHLPP1, SLC25A24, CPB1, SLC20A2, TTN, POSTN, DNAH3, HOXD3, MYH8, MTNR1B, VNN1, OR1N2, ZSCAN4, SCG2, KAT6A, AFAP1L2, OR2G3, LRRTM3, ALDH16A1, AKAP6, TRAF7, COL25A1, FAM222B

Column: supplementary_table_2_bbab292.xlsx-Crossover_genes-LRP1B
Caption: discarded from the original study resembled the proportion of crossover variants detected by CRUST (**Supplementary Table 2**)  Click here for additional data file
Genes (25): ZRANB3, ZFHX4, PKP4, ITGAV, MMP16, VWA3B, DPP4, GLI2, ZNF804A, COL21A1, HOXD1, GPR158, TRIO, GLYATL3, ACTRT1, CDH18, PTCHD4, GABRA4, LRP1B, ESPL1, SSTR4, CSMD1, LCT, FES, EYS

Column: supplementary_table_2_bbab292.xlsx-Crossover_genes-TMCO3
Caption: discarded from the original study resembled the proportion of crossover variants detected by CRUST (**Supplementary Table 2**)  Click here for additional data file
Genes (20): TTN, CNBD1, UGT8, FAM135B, TNC, RAG1, NRAS, ATM, ELMOD1, USP4, NTRK1, CEBPG, SHISA3, XIRP2, PSKH2, CIB3, NFE2L2, RP1, TRAF3IP3, MYH4

Column: supplementary_table_2_bbab292.xlsx-Crossover_genes-RSAD2
Caption: discarded from the original study resembled the proportion of crossover variants detected by CRUST (**Supplementary Table 2**)  Click here for additional data file
Genes (45): DNAH9, CALHM4, LAMA4, EVA1C, IQCF6, NALCN, SCN5A, PCDHB10, ZNF230, FHL5, LNX2, GLI3, ADGRB3, TUT7, N4BP2L2, TMEM232, SGCZ, PCDHGB3, LRSAM1, LHX2, PCDHGA4, PCDHA1, NTNG2, GPR6, PIH1D2, GC, DAPK1, OR4C6, KEAP1, DYRK1A, WASF1, KCNU1, TRIB2, TLL1, NTF3, SDSL, TLR4, CDCP1, SH3RF1, ATP8A2, RAB11FIP1, APP, SEC24A, PCDHGA7, IRF4

Column: supplementary_table_2_bbab292.xlsx-Crossover_genes-LARS2
Caption: discarded from the original study resembled the proportion of crossover variants detected by CRUST (**Supplementary Table 2**)  Click here for additional data file
Genes (10): OTOF, KALRN, TRAK2, NBAS, P2RY13, MARCO, GLP1R, LCLAT1, IFT54, LRP2

Column: supplementary_table_2_bbab292.xlsx-Crossover_genes-BEST2
Caption: discarded from the original study resembled the proportion of crossover variants detected by CRUST (**Supplementary Table 2**)  Click here for additional data file
Genes (15): DSEL, DLGAP2, GCK, SCO1, KRAS, COBLL1, L3MBTL3, STK11, MTMR9, TEP1, PPP6R1, COL21A1, TECTA, DPEP2, PIP5K1B

Column: supplementary_table_2_bbab292.xlsx-Crossover_genes-BRINP1
Caption: discarded from the original study resembled the proportion of crossover variants detected by CRUST (**Supplementary Table 2**)  Click here for additional data file
Genes (73): DDI1, DENND1C, NHLH1, ERCC5, MPDZ, ISLR, NFATC4, LETM2, DBX2, ZNF318, CRB1, OTOGL, FBXW7, LRP2, OR6X1, BCL11B, MYOM2, IFNA8, PCDH10, ETV3L, OR4K13, CENPE, LRFN5, ZFPM2, FIBIN, TAS2R38, CDH23, SH3BP2, PAK5, RALYL, GEMIN5, BRINP3, LAMB4, NRIP1, IL9, PCDHGA2, CEP78, AOC2, CSMD1, MAP1B, VCAN, CACTIN, SCN3A, FBN1, OR13A1, TKTL2, MPZ, OBSCN, MNT, UCP3, SORCS1, DLGAP2, GDF5, UNC45B, MADD, ABCB11, HSPA4, ENAM, KIF19, NUMB, DIS3L, MYH2, ETNPPL, ANO3, PLEKHG3, SALL4, RP1L1, VXN, GDAP1L1, PDLIM5, CPA5, NELL1, ZNF804A

Column: supplementary_table_2_bbab292.xlsx-Crossover_genes-ADGRB3
Caption: discarded from the original study resembled the proportion of crossover variants detected by CRUST (**Supplementary Table 2**)  Click here for additional data file
Genes (42): BACH2, OR4K1, SIGLEC8, PTPRD, SEMG1, PEAK3, OR4K13, CHD8, VNN1, OR11G2, AKAP6, PDE10A, GABRA5, FOXS1, DNAH9, CRYBG1, PTOV1, PIK3IP1, MYADM, LILRA2, MAGEB10, ARHGEF26, ZBBX, TSR1, COQ3, ATP8B4, FRMPD1, CCDC42, TUBB1, MOXD1, TGM2, TTC5, ACIN1, FSD1, SACK1F, SLC13A3, NCOA5, ELFN2, PDE7B, CEP57L1, PRAME, MGA

Column: supplementary_table_2_bbab292.xlsx-Jamal-Hanjani_et_al_2017-Gene
Caption: discarded from the original study resembled the proportion of crossover variants detected by CRUST (**Supplementary Table 2**)  Click here for additional data file
Genes (516): SLC4A5, CIC, NRAS, SND1, ATF1, CDH11, MAP2K2, AFF3, RHOH, ATRX, LSM14A, CD79B, TPM4, TP53BP1, BRCA1, TCF7L2, FOXA1, TNFAIP3, AXIN2, WDCP, SSX1, COX6C, CHIC2, BCL2, CHCHD7, JAK2, FANCC, TRIP11, PAX3, MET, RABEP1, HOOK3, NDRG1, H3C2, FSTL3, EWSR1, NUP98, NSD3, MAFB, HOXA13, DICER1, RBM10, FAT1, CUL3, ATP1A1, NR4A3, PRAG1, NFE2L2, ALK, PRCC, PER1, CREBBP, IKBKB, MLLT6, FOXL2, GPHN, PAX7, TRRAP, CDK4, PHOX2B, KIAA1549, ERC1, EP300, BHMT2, B2M, MLLT10, NOTCH1, ITGBL1, ZNF180, FLT4, CAMTA1, TOP1, XPO1, ARID1B, OMD, CNTRL, PASK, JUN, PLAG1, STK11, KNL1, CDX2, TCEA1, HERPUD1, CCNE1, KMT2C, RASA1, IDH2, EML4, PTPN11, KLHL5, ABI1, KLF4, KMT2B, WRN, ASXL1, PTPRK, ERCC3, SH3GL1, CBLC, ETV6, STIM1, LCP1, NUMA1, BCL11A, EIF4A2, BAP1, LRIG3, BABAM2, CSF3R, TSC2, POT1, NPM1, RET, CCND2, NKX2-1, CHN1, AFDN, MN1, LPP, LMNA, NCKIPSD, HOXD13, MDM4, ARHGEF12, XPC, GAS7, RHOA, GNA11, MYCL, NUP214, PTPRU, LMO2, KDSR, PIK3CA, PRDM16, TLX1, CD79A, SUZ12, MDM2, MBD1, KAT6B, CNBP, FAM131B, SDC4, NFATC2, RNF213, STAT6, PPFIBP1, FGFR3, SDHB, CASP8, ZCCHC8, CYLD, ALDH2, HMGA2, TFEB, GPS2, POLE, VTI1A, PRDM1, FCRL4, GATA3, PMS2, RECQL4, MSN, PPP6C, STAT5B, FGFR4, GFAP, KDM5C, TAF15, BRCA2, KMT2D, TFPT, SFPQ, PPP3CA, DCTN1, MAP3K13, MSH6, PLCG2, CBL, SETD2, FOXP1, PTCH1, PCSK7, PDE4DIP, HNRNPA2B1, SYK, CMTR2, NTRK3, CD274, ERBB2, ARHGAP35, RIT1, PHF6, ATIC, BCL9, NSD1, CDK6, H3-3B, CACNA1D, NBN, POU2AF1, CCDC6, EIF3E, CTNNB1, FGFR2, MYO5A, BCLAF1, DDX5, MUC1, PLCG1, MYH9, KIF5B, CDKN2A, AMER1, GNPTAB, NUTM1, NAB2, FLI1, KDR, SMARCA4, KTN1, SERPINB13, DNAH12, MYOD1, ASPSCR1, KDM5A, MITF, TBX3, TET1, PATZ1, U2AF1, ESR1, ZNF331, FOXO3, SMAD4, PICALM, ZBTB16, ZFP36L1, LCK, CTCF, OMA1, CCND3, FUBP1, BCR, MNX1, DSN1, ERCC2, WIF1, PRF1, RSPO3, FCGR2B, CBFA2T3, ACKR3, BRD4, SDHD, PCM1, UBR5, TPM3, TP53, LHFPL6, NCOR1, SOX2, BCOR, NF1, FANCE, ATF7IP, MSH2, AKAP9, RANBP2, ETNK1, MLLT11, FEV, KLF6, STAG2, CNBD1, ARID2, PAX5, FH, CEBPA, HRAS, DNM2, COL2A1, ETV5, DDIT3, SMO, PLXNB2, DDX10, EZH2, TRAF7, MGA, KDM6A, CD74, RPS2, TNFRSF17, CUX1, PBRM1, CLTCL1, PPARG, BIRC3, SRSF2, FIP1L1, IL21R, TERT, FUS, BCL11B, CHD4, RARA, RAP1GDS1, HSP90AA1, RAD21, EBF1, TPR, LATS1, CIMIP2A, LMO1, DOT1L, STIL, BRAF, NCOA2, SPEN, FLT3, WWTR1, LYL1, ARID1A, WAS, MPL, ATR, TET2, HNF1A, SS18, EXT1, IL7R, TSC1, FGFR1, DDX6, MYH11, TTL, SPOP, SETBP1, CREB3L2, RB1, MYC, KLK2, FOXO1, CBLB, NT5C2, PDGFRA, SRSF3, PDGFRB, AFF4, SOCS1, FANCM, GOLGA5, TRIM24, JAK3, HIP1, MAP3K1, COL5A2, GRIN2A, CREB3L1, ERBB3, NFKB2, CLTC, TFRC, RMI2, ARNT, KLF5, PWWP2A, PBX1, GNAS, COL1A1, SF3B1, MTOR, HOXC13, RBM15, BRIP1, ACVR1, PDGFB, SPECC1, NONO, NSD2, MAML2, BCL3, PTEN, NTRK1, NACA, WT1, KCNJ5, LIFR, ZMYM2, FAS, DNMT3A, TLX3, ARHGAP26, KAT6A, ASXL2, TSHR, FBXW7, CEP89, ZNF483, FANCD2, ELL2, AKT2, ELF4, RPN1, PDCD1LG2, RNF43, KIT, ATM, HLF, DDX3X, MLF1, MYB, CRTC3, REL, MYCN, YWHAE, FANCF, NOTCH2, CDKN2C, CNOT3, PRRX1, RSPO2, SS18L1, RANBP17, ABL1, GATA2, RUNX1, TFG, SRGAP3, BLM, SH2B3, HOXA9, KRAS, TRIM33, CHEK2, HSP90AB1, HEY1, NRG1, APC, CDH1, ZNF521, CALR, CHD8, IKZF1, CARD11, PALB2, TAL1, LASP1, MLH1, MSI2, EZH1, ATP2B3, BIVM-ERCC5, ZNF384, SLC45A3, STRN, MECOM, MUTYH, TCF3, TCL1A, ELN, RALGDS, BCL6, CCNB1IP1, STX2, ERG, SETDB1, MALT1, CDC73, IRF4, RUNX1T1, KEAP1, CLIP1, FOXO4, HOXA11, ROS1, USP6, SMC3, GMPS, JAK1, RAD51B, NIN, ACSL3, CCND1, CIITA, PTPRC, HOXD11, KMT2A, PTPRB, ABL2, MED12, GPC3, ERCC4, PML, AXIN1, NCOA6, ETV1, TNFRSF14, EXT2, FHIT, ODAM, ITK, RAC1, EGFR, AFF1, PDCD2L, GATA1, RAF1, PAX8, JAZF1, NCOA1, ZRSR2

Column: supplementary_table_1_bbab292.xlsx-Scaling-Gene_name
Caption: their status as clonal (present in all tumor cells) in the other two samples (**Supplementary Table 1**)  Click here for additional data file
Genes (24): ST8SIA2, PADI2, MYH7B, HNRNPCL1, RNF43, ARHGAP31, TEX15, TRIM22, TPCN2, SIAH1, MAN2C1, DOCK2, GALNT10, COL4A4, PLEKHA1, RAP2B, OTOP2, MOCS3, KCNH5, NCAPG2, WDR48, RRH, RET, FOLH1

Column: supplementary_table_1_bbab292.xlsx-phs000159_seq-gene_name
Caption: their status as clonal (present in all tumor cells) in the other two samples (**Supplementary Table 1**)  Click here for additional data file
Genes (31): NTRK2, PSPH, GGA2, SNRPN, DHX57, POLA2, EYA2, SDAD1, CPS1, PSRC1, GLI1, PDE4D, EBF1, DNMT3A, ASTN1, GLYATL2, GRIK3, RXFP2, MSH3, KIF14, SVEP1, OR9Q1, AOC3, CEP128, SPAG17, ANAPC4, CCND2, ELANE, CDCP1, NIPSNAP1, THSD7B

Column: supplementary_table_1_bbab292.xlsx-phs000159_iontorrent-gene_name
Caption: their status as clonal (present in all tumor cells) in the other two samples (**Supplementary Table 1**)  Click here for additional data file
Genes (18): CRACR2A, TIAM1, FBXL7, LARGE1, RERG, COQ2, BMPR2, DMAP1, KCNC2, SENP5, ATP8A2, ADAMTS6, RBM24, ROBO2, CLDN11, CD36, ANKS6, ABT1

Column: supplementary_table_1_bbab292.xlsx-CN_Comparison-Unnamed_5
Caption: their status as clonal (present in all tumor cells) in the other two samples (**Supplementary Table 1**)  Click here for additional data file
Genes (84): PYHIN1, RABEPK, TTN, UTRN, EARS2, CD300A, TRPM2, PDE10A, PHACTR1, CELF4, PLEKHO1, COL7A1, SRA1, RIGI, LRP4, SALL1, FCRL2, SGK2, OSBP2, GALK1, FBN3, ZWINT, TAS1R1, GOLGA3, TNXB, SVOP, COL5A2, LTBP2, GABRP, RYR2, STN1, PCDHGA12, ZNF891, UNC13C, AGBL5, IFNA8, NIPAL2, TLN2, CLHC1, SMLR1, ALPK3, OR51M1, CAMSAP1, OVCA2, ZFHX2, LMX1B, RAPH1, GABRG3, ZNF280B, KMT2C, IGFL4, MTR, NR2E1, KCNA4, IL36A, PADI1, PARP15, KCNK2, FLNB, ASB4, TXNL4B, ADCYAP1R1, NDRG1, FAT4, CCER1, ZNF638, FCRL3, SELENON, SPAG6, CNGB3, REV3L, AP1S1, SLC27A5, PTPRB, CPT1A, OR10G7, TOPAZ1, ADCY6, MAEL, GPR55, RFPL2, SLC5A1, CEMIP2, USH2A
